Source: Rummagene, which extracts columns of genes from supplementary tables. Genes are given as human symbols even where the study used another organism, and not in the table's order.

Genes (65): ABCA13 ABCC1 ADGRG2 ADGRG4 AP2A1 BSN CABIN1 CD81 CHD5 CHD7 DNAH14 EGLN2 EHD4 EPPK1 ERBB4 EYS FLNA GLRA2 GLUL GRIK5 GSDME HDAC6 HLCS HNRNPH2 HNRNPR ITGA6 ITGB4 JARID2 KCP LANCL3 LTBP4 MAGEC1 MID1 MID2 MKX MSLN MZF1 NALF2 NKX1-1 OBSCN PCNX1 PFKFB1 PKHD1L1 PODNL1 POLA1 PPP1R3F PTEN RENBP RPS6KA3 RRAGB RTBDN SEMA6B SLC25A10 SLC27A3 SMARCA1 SMARCA4 SPAG17 STK26 TFAP2C TRPC7 UBL4A UBR4 USP9X ZNF223 ZNF711
Column: PCN-79-87-s004.xlsx-Sheet1-Table_S1_Input_genes_for_enrichment_analysis

Genes (27): ARHGAP11B CYFIP1 DDX59 GALNT8 GRK4 GSTM1 HERC2 KIF14 LNPK MTO1 MUC4 NACC1 NF1 NIPA1 NIPA2 OR2T10 PRKN PSAP RHEB RNF135 SIK1 SPTBN4 TBC1D23 TMEM260 TMLHE TUBGCP5 WDPCP
Column: PCN-79-87-s001.xlsx-Sheet1-Unnamed_8

Paper: PMC11874045
